Source: Rummagene, which extracts columns of genes from supplementary tables. Genes are given as human symbols even where the study used another organism, and not in the table's order.

Genes (72): AATF, AFF2, AIFM1, BAG1, BUB1, BUB1B, BUB3, C1QBP, CASP6, CCNA2, CCNC, CD164, CD82, CHEK2, CIDEA, CLK1, DEK, DFFA, DHX9, DYRK1A, EFTUD2, ELAVL1, FAF1, FMR1, ITGB1, KDSR, LMNB1, LSM1, LSM7, LSM8, MAGOH, MANF, MAP3K7, MAPK6, MAPKAPK5, MBNL1, MSH2, MSH6, MYBL2, NINJ1, NME1, NOP56, NUDT21, PABPC1, PAK2, PARP1, PDCD2, PLP2, POLB, PTK2, RB1CC1, RBM15, RBM17, RBMS1, RNF7, RNPS1, SF3A3, SIVA1, SNRNP200, SNW1, SRSF2, SRSF9, SSRP1, STAU1, SUGP2, TFDP2, TIAL1, TRIB3, TSG101, U2SURP, YWHAH, ZNF207
Column: oncotarget-06-31740-s002.docx-0-SK-N-MC_GE_changes
Caption: upon UV light treatment (fold change > |1,3|; p value < 0,01; Figure 1E, **Supplementary Table S1**)

Genes (25): BUB1B, CCNA2, CDC40, CDKN1A, CHEK1, CIDEA, DEK, DYRK1A, EWSR1, FOS, GADD45A, LSM8, MAP3K7, MAPK6, MSH2, MSH6, PDCD10, RBM15, RBM17, RBMS1, SRSF2, SRSF9, TIAL1, TNFRSF10B, ZNF207
Column: oncotarget-06-31740-s002.docx-1-LAP-35_GE_changes
Caption: upon UV light treatment (fold change > |1,3|; p value < 0,01; Figure 1E, **Supplementary Table S1**)

Genes (50): BCL2L1, BRIP1, BUB1B, CCNC, CCNE1, CDC40, CHEK1, CLK1, CLK4, CREB1, DUSP1, DUSP11, DYRK1A, FN1, GADD45A, HRAS, KRAS, LSM1, LSM8, LUC7L3, MALT1, MAP2K4, MAP4K3, MAP4K5, MBNL1, MBNL2, MCL1, MSH6, MYC, NFKB1, NFKBIA, PDCD10, PIK3CA, PLK2, PPM1D, PPP1R8, PTEN, PTPN12, RBM15, RBM17, RBMS1, SFSWAP, TGFBR2, THOC1, TIAL1, TNFAIP3, TRAF6, TRIB3, TTK, ZNF207
Column: oncotarget-06-31740-s002.docx-2-HEP3B_GE_changes
Caption: upon UV light treatment (fold change > |1,3|; p value < 0,01; Figure 1E, **Supplementary Table S1**)

Genes (186): AATF, ABL1, ACIN1, ACVR1B, AIFM1, AIFM2, APBB1, ARHGDIB, ATF2, ATIC, ATR, AURKB, AXIN2, BAG1, BAX, BCL2L1, BCL6, BCL7A, BRCA1, BRIP1, BUB1, BUB1B, C1QBP, CASP1, CASP3, CASP7, CASP8, CASP9, CCNC, CCNT2, CD19, CD44, CDC7, CDK9, CDKN2A, CELF1, CELF2, CFLAR, CHEK1, CHEK2, CHUK, CIITA, CLK2, CLK3, CLK4, CRADD, CREB1, CREBBP, DAXX, DDX11, DDX54, DFFA, DFFB, DLEC1, DNMT3B, DUSP1, DYNC1H1, DYRK1A, E2F4, ELAC2, ELK1, ELP1, EMD, ENAH, EP300, ERBB2, ERG, ESR1, FAF1, FAP, FGFR1, FGFR4, FXR1, FXR2, GRB2, HDAC3, IL21R, ITGB1, KDSR, LMNA, LSM4, LUC7L3, MANF, MAP2K3, MAP2K4, MAP2K5, MAP3K11, MAP3K4, MAP3K5, MAP3K7, MAP3K9, MAP4K2, MAP4K4, MAPK10, MAPK14, MAPK6, MAPK7, MAPK9, MAPKAPK5, MBNL2, MCL1, MDM2, MKI67, MKNK1, MKNK2, MLH1, MLH3, MLLT10, MSH2, MYBL2, MYH9, NDUFA13, NF1, NFKB1, NFKBIA, NME1, NOP56, NOSIP, NOVA1, NRAS, NUMA1, PAK1, PCSK9, PDCD10, PDCD2, PDCD4, PDCD6IP, PICALM, PLP2, POLB, PPP1R8, PPP2R1B, PRKDC, PRPF19, PRPF3, PRPF31, PRPF8, PSIP1, PTK2, PTPN11, PTPN12, PUF60, QKI, RAD51, RAD54L, RAF1, RAVER1, RB1, RB1CC1, RBM6, RBMS1, RELA, RIPK1, RNPS1, RPS6KA1, RPS6KA4, SAFB, SF1, SF3A1, SF3B3, SNRNP200, SNRNP40, SNRPN, SOS1, SPTAN1, SREK1, SRP54, SRPK1, SRSF2, SSRP1, STAT3, SUGP1, SUGP2, SUPT16H, TCL1A, TNFRSF10B, TNFRSF8, TNPO2, TRAF6, TSG101, UBE2V1, UPF2, WT1, ZMYM2, ZNF207, ZRSR2
Column: oncotarget-06-31740-s002.docx-3-SK-N-MC_AS_changes
Caption: upon UV light treatment (fold change > |1,3|; p value < 0,01; Figure 1E, **Supplementary Table S1**)

Genes (44): AATF, ATM, AURKA, AURKB, BLM, BUB3, C1QBP, CCNA2, CDC40, CHEK1, DEK, ELAC2, EWSR1, FN1, FOS, FRG1, FUBP1, GRB2, ITGB1, LUC7L3, MAP2K4, MAP3K7, MAPK14, NOP56, PAX5, PDCD2, PLK1, PTPN12, PUF60, RAD51, RAF1, RB1CC1, RBM15, RNPS1, SF3A3, SF3B3, SNRNP40, SPTAN1, SRSF2, SRSF9, TCL1A, TIAL1, TNFRSF10B, ZNF207
Column: oncotarget-06-31740-s002.docx-4-LAP-35_AS_changes
Caption: upon UV light treatment (fold change > |1,3|; p value < 0,01; Figure 1E, **Supplementary Table S1**)

Genes (73): ATM, AURKA, BCL2L1, BCL9, BRIP1, BUB1B, C1QBP, CCNC, CDC25A, CDC40, CDK9, CELF1, CHEK1, CLK1, CREB1, DEK, DHX9, DIABLO, DUSP11, DYNC1H1, DYRK1A, E2F4, EWSR1, FOS, GADD45A, LSM1, LSM8, LUC7L3, MALT1, MAP2K4, MAP2K7, MAP4K3, MAPK14, MAPKAPK5, MBNL1, MBNL2, MCL1, MKNK2, MYC, NFKB1, NFKBIA, NOP56, NOVA1, PDCD10, PDCD6IP, PIK3CA, PLK2, PMS1, PPM1D, PPP1R8, PRKDC, PTEN, PTPN12, QKI, RB1CC1, RBM15, RBM17, RBMS1, RNPS1, SOS1, SPTAN1, SREK1, SRSF2, TCL1A, THOC1, TIAL1, TNFRSF10B, TNFRSF1B, TRIB3, TTK, VEGFA, ZMYM2, ZNF207
Column: oncotarget-06-31740-s002.docx-5-HEP3B_AS_changes
Caption: upon UV light treatment (fold change > |1,3|; p value < 0,01; Figure 1E, **Supplementary Table S1**)

Paper: PMC4741636
